Paper: PMC12501015
Gene lists read by software from the paper's tables and supplementary files (Rummagene). Names were converted to human gene symbols, whatever the organism studied; row order is not kept.

Column: 41420_2025_2729_MOESM1_ESM.docx-2-Table_S3_SSD_predicted_targets_with_different_target_prediction_platforms
Genes (98): ABCC8 ACHE ADORA1 ADORA2B ADORA3 AKT1 AKT2 ATP1A1 BCL2 BCL2L1 CASP1 CCR3 CDK2 CHEK1 CTSK CXCR1 DCK DGAT1 DHODH DRD4 EGFR F10 F2RL1 FAAH FANCF FASN FGF1 FGF2 FLT1 GABRA5 GLRA1 GLRA2 GPR119 GRM2 GSK3B HDAC1 HDAC10 HDAC11 HDAC2 HDAC5 HDAC6 HDAC8 HIF1A HRH1 HSD11B1 HSD11B2 HSP90AA1 HTR4 IKBKE IL2 JUN KDR LGALS3 LGALS4 LGALS8 LTB4R MAPK14 MDM2 MET MMP13 MMP2 MMP8 MTNR1A MTNR1B OPRK1 PDE4B PDE4D PFKFB3 PIM1 PIM2 PIM3 PLA2G1B PLA2G4A PLK1 PPM1B PPP1CC PPP2CA PPP2R5A PRKCB PRKCD PRKCE PRKCH PRKCQ PTAFR PTGS2 PTPN1 PTPN11 PTPN22 RAP1A RORC S1PR1 S1PR3 STAT3 TBK1 TLR7 TTL TYMS VEGFA

Column: 41420_2025_2729_MOESM1_ESM.docx-2-Table_S3_SSD_predicted_targets_with_different_target_prediction_platforms_1
Genes (152): ABCB1 ABL1 ACACA ACACB ACVRL1 ADAM10 ADAM17 ADORA1 AKR1C3 APEX1 AR ATG4B AURKB BCHE BLM BRD4 C5AR1 CACNA1B CACNA1H CAPN1 CASP8 CBX4 CCNE1 CCR1 CDC25C CDK1 CDK2 CDK4 CFTR CHRM1 CHRM5 CHUK CLK4 CNR1 CNR2 CREBBP CSNK2B CTSD CXCR4 CYSLTR2 DPP8 DUSP3 EGFR F11 F13A1 F7 FAAH FABP4 FFAR4 FLT1 FPR1 FPR2 FPR3 GPR35 GPR55 GPR6 GPRIN1 GRIA2 HDAC1 HDAC10 HDAC11 HDAC2 HDAC5 HPRT1 HRH4 HSD11B2 HSD17B10 HSP90AA1 HSP90AB1 HTR2A HTR2C ICMT IDO1 ITK KCNA5 KCNK9 KDM1A KDM4C KDR KLF5 LTA4H MAOA MAP3K14 MC4R METAP2 MMP7 MTOR NFE2L2 NFKB1 NOTUM NOX1 NPC1 NR1I2 NR3C2 NTRK3 OPRK1 OPRM1 PARG PDE3A PDE3B PDE7A PDGFRA PDGFRB PDPK1 PIK3CA PIK3CB PIK3CG PIK3R1 PLA2G2A PLAT PRCP PRMT1 PRMT6 PROC PSMB1 PSMB9 PTK2B PTPN2 QRFPR RORB RORC RXFP1 S1PR2 S1PR5 SCD SCN2A SCN3A SCN4A SCN9A SERPINE1 SIRT2 SLC1A1 SLC1A2 SLC1A3 SLC40A1 SLC6A5 SLC9A1 SOAT1 SPHK1 STAT3 TACR1 TACR2 TDO2 TDP1 TFPI TLR4 TLR8 TMPRSS6 TOP2A TRIM24 VDR WDR5

Column: 41420_2025_2729_MOESM1_ESM.docx-2-Table_S3_SSD_predicted_targets_with_different_target_prediction_platforms_2
Genes (208): ABCD2 ABO ADAM17 ADH1B ADH1C ADH5 ADK AHCY AKR1C1 AKT1 ALDH2 ALDOA ANXA5 APCS APOA2 APRT ATOX1 AURKA AZGP1 BACE1 BAG1 BCAT2 BIRC7 BLVRB BMP2 BMP7 BRAF BST1 C1R C1S C8G CASP3 CASP7 CBR1 CCL5 CCNA2 CCNT1 CD1A CDK2 CDK6 CFB CHEK1 CHIT1 CLK1 CLPP CMA1 CPB1 CRABP2 CSK CSNK2A1 CTSV CYP19A1 CYP21A2 DCK DDX6 DHFR DPEP1 DPP4 EGFR EPHB4 ERBB4 ESR1 ESRRA ESRRG FABP4 FABP5 FABP6 FABP7 FCAR FECH FGFR1 FGFR2 FHIT FNTA GALK1 GM2A GNPDA1 GRB2 GSK3B GSR GSTA1 GSTP1 HAGH HCK HDAC8 HEXB HINT1 HK1 HNF4G HNMT HSD17B1 HSPA8 ICAM2 IGF1R IL2 IMPA1 ISG20 ITK JAK2 JAK3 KDR KIF11 LCK LCN2 LDHB LOC100652777 LYZ MAN1B1 MAPK14 MAPKAPK2 MDM2 MET MIF MMP12 MMP13 MMP2 MMP3 MMP7 MMP8 MMP9 MTAP MTHFD1 NCS1 NMNAT1 NOS2 NOS3 NPR3 NQO1 NQO2 NR1H2 NR1H3 NR1H4 NR1I2 NR1I3 NR3C1 NR3C2 NUDT9 OTC PADI4 PAK5 PAK6 PARP1 PCK1 PDE3B PDE4B PDE4D PDE5A PDK2 PDPK1 PGF PIM1 PIMREG PLA2G2A PLK1 PNMT PNPO PPARA PPARD PPARG PPIA PPP5C PRG4 PRKACA PSAP PYGL QPCT RAB5A RAC1 RARG REG1A RHEB RHOA RNASE3 RNASE4 RORA RXRA SDS SEC14L2 SERPINA1 SGPL1 SHBG SOD2 SPAG1 SRC SRM ST14 STS SULT1E1 SULT2A1 SULT2B1 TEK TGM2 TGM3 THRA THRB TNK2 TNNC1 TPH1 TRAPPC3 TREM1 TTPA TYRP1 UCK2 UMPS WAS XIAP YARS1 ZAP70
